Paper: PMC12663528
Gene lists read by software from the paper's tables and supplementary files (Rummagene). Names were converted to human gene symbols, whatever the organism studied; row order is not kept.

Column: CAM4-14-e71165.nxml-TABLE_1-Gene
Genes (8): GGT6 GGTLC2 GGTLC1 GGT7 LOC102724197 GGT5 GGT1 GGTLC3

Column: CAM4-14-e71165.nxml-TABLE_2-Gene
Genes (6): LOC102724197 GGT7 GGT1 GGT6 GGTLC1 GGT5
